Source: Rummagene, which extracts columns of genes from supplementary tables. Genes are given as human symbols even where the study used another organism, and not in the table's order.

Genes (12): ABCC1 ABCC5 ATP7A SLC19A1 SLC16A1 ABCG2 CYP4F3 CFTR SLC29A1 ABCC4 FLOT1 EPHX1
Column: v1.xml-Table_1-Gene; v1.xml-Table_3-Gene; v1.xml-Table_4-Gene

Genes (10): EPHX1 CYP4F3 ATP7A ABCC4 SLC16A1 CFTR FLOT1 SLC19A1 ABCC5 ABCC1
Column: v1.xml-Table_2-Gene

Paper: PMC9108996
